Paper: PMC7192585 (part 1 of 2)
Gene lists read by software from the paper's tables and supplementary files (Rummagene). Names were converted to human gene symbols, whatever the organism studied; row order is not kept.

Column: elife-52511-fig3-data1.xlsx-Venn_diagram-t0
Caption: LPS for 24 hr and differentially expressed (DE) factors were analyzed (Figure 3 and **Figure 3—source data 1**)  RNA sequencing analysis of control and ERK3 knockdown HCPECs.Table presents DE genes in resting (t0) and LPS stimulated (t24) siERK3 cells in comparison with the siControl cells, which are represented as a Venn diagram in Figure 3D
Genes (2458): IPO8 RPL41 C1orf198 USP9X TATDN3 SAMD1 USE1 BOC CKS2 DYNC2I2 TRIM66 NEURL3 FCHO2 DENND3 HLA-F KLHL22 POLR2C PARD3 TP53BP2 YIF1B CTNND1 SMCHD1 THY1 CRYAB CDC27 NHSL3 POLQ GIGYF1 TMEM178B VPS26A CD274 EREG CLCN6 IFNAR2 PNO1 TRIM21 SH2B1 ENDOD1 CPPED1 PPP1R12B HLA-G PANK2 DENND4A SMAD2 TBC1D5 TFB1M ACSF2 TMEM47 UBL5 NBL1 LASP1 SPRED3 NPM3 RICTOR OBSCN ANP32E TAF6 ZCRB1 FAM177A1 PRR5 CENPU MAPKBP1 CPNE2 HNRNPU PTOV1 PTPRA SMAD3 EPB41L1 LIMD1 ECT2 VARS1 TSPO LEF1 NME3 TMEM116 UBXN2A DCAF8 TMEM94 EBAG9 PRR14L YOD1 USP5 PLXNA3 DEDD2 GAB1 MARCHF3 RBCK1 PCNX1 FBXW8 MEX3D NIBAN1 APBB2 ZNF710 RNF11 FGD1 MAPKAPK3 FAM111B PDP1 LTBR SNX14 TSKU EFR3A PRDX1 PDZD2 RPL28 PITPNM1 PCSK7 SEC23B SPOP COMMD9 PTMA PIAS3 LYST CDK18 PLP2 MEN1 NRP2 FECH SREBF1 CES2 CD34 VPS25 PPP4R1 PNPLA8 FBXL5 C2CD5 TICAM1 S100A6 C6orf47 CDK6 COQ9 FBLN2 AP2A2 FLYWCH2 CYP4V2 POLA2 MAP3K6 REEP3 ATOSB NISCH GUCD1 PPP2R5C EPN1 GXYLT1 OGFRL1 ST3GAL5 HLA-C USP44 MRPL52 ARHGAP20 APOE RHBDF2 PPIL1 PHYH PEX3 PLEKHA3 GM2A ANKRD13B ATP5MF ANGEL1 NOP58 PPP1R3E ING3 SLC38A1 LRRC58 GCN1 HSP90B1 MBD5 MYL9 RBM27 ZNF862 TEAD2 PJVK TKFC ZNF133 CSAD HAT1 PSME3 VCPIP1 ARL3 ENG AP2B1 AGPAT1 LNPEP CDIPT LMTK3 APOL2 CERS2 RNF213 STX1A DENR FAT4 FKBP7 CYFIP1 C9orf78 RHBDF1 RAD21 JRK UNC119B CD83 RCAN2 TBPL1 ACLY FAM53B UBE2E1 FKBP10 HSPA5 DLG5 TOMM20 COPS8 FAT1 DDAH2 TRAPPC2L CAPZA1 BZW2 C17orf67 AIM2 ZNFX1 PRKAR2B TSLIG3A ZNF570 HMG20B SLC35D1 FLT1 KCTD12 POLR2D ANKRD10 COPS9 SMG7 TBC1D9B CTDSPL2 BEST3 PHF23 CCHCR1 RPL36 PTDSS1 METRN MPST NEGR1 CDK16 FAU VMP1 IGFBP7 QPRT MAGEH1 UTP6 SCART1 FOXP1 ALAD HLA-DOB CCND3 DRAP1 ADORA1 IL4R PLA2G12A RGS19 ANKRD42 CXXC5 MNT EXOC3L1 PARP4 SSBP3 MRPS6 SMIM3 PRKD2 SRD5A1 CIITA OTUD6B STARD8 ZNF609 SERTAD2 STK25 SH3PXD2B NDUFV2 TIPARP MACROH2A1 HIP1 PLAG1 DENND2B MGST3 RAD52 SF3B3 PSMC2 POFUT4 COL1A1 MYH10 DECR1 HS2ST1 XPO7 DNAJC4 PNPLA7 TESK1 TRA2B DPM3 PARP9 IDH2 NDUFB1 BAHCC1 MKNK1 LOXL4 SAT2 DFFA MTHFD2 NAA15 DSTYK BET1L UBE2G1 PTPRM FOXK1 RNF44 EGFL8 GANC MFSD11 CD2BP2 PAPPA ICAM5 CHMP5 RCC1L MRPL10 XPOT DMXL2 USP20 TMEM9B CYP2R1 PPRC1 SLCO3A1 GPATCH2L RIPOR3 RFX5 RNF217 HLA-B UBE2N CPEB3 YIF1A SLC9A3 STING1 SGSH AOPEP WDTC1 RUNX1 DNAJA2 HDAC1 CHIC2 WDR12 UBC EPHX4 AZIN1 ANKLE2 MTX3 METTL25B HLA-A INO80D RBM15B SS18L1 LRCH1 ENTREP3 ZBTB46 ATP5IF1 AGER ORMDL3 DBP NME4 COL14A1 QRICH2 DDR1 B4GALT1 ANO2 RABL6 ADARB1 FAM76B TAP1 CYP1B1 SDAD1 MCEE ABLIM1 MGAT4B CLIC1 RUNX2 NADK2 IL13RA2 USP18 HEPH RNF19A RBPJ ERLIN1 ATP2A2 ZNF429 RMND5A SETX TNKS2 SLC2A13 TINF2 NEU1 FAM3A SMAD9 RTL8B ARHGAP19 EEF1A2 PLEKHH2 BRI3 MSANTD4 SERF2 UBN1 NPDC1 PCMTD2 CHSY1 KANK1 MRPS34 TCP1 SMIM13 MFGE8 BCORL1 B4GALNT4 PICALM PRKCD ANKFY1 PBK TMEM176A CYP2U1 GRIP2 PRX P3H2 SLC35F2 RAB18 RMC1 MT-ND3 PHF5A GART EPG5 MXD4 LYN SP140L RYR1 EIF3K SNRPB CUL3 HORMAD1 SH3RF2 C4B AP3S1 ANXA1 DCAF1 SGMS2 AKAP11 GPSM1 TMCO4 AHCYL1 C5orf15 YLPM1 RARG UBE2D3 WWC2 DCAF4 GNL1 WFDC1 ERG28 FAM111A MFAP3 YWHAB DNTTIP2 MRPL17 HADH PALS1 CCDC8 ZBTB1 CALCOCO1 SUGP2 MRPS14 CBX5 GSTZ1 GPR153 CXCL3 ZNF438 PGPEP1 PCSK6 TRIM14 SIGMAR1 FOXN2 SLC12A9 CHP1 NADK PCID2 ZC3H12C CENPT MITF ANGPT2 VPS13D TMEM59 PTCH2 TBCK IFI27L2 TRIM5 PRXL2B PI4K2A PPP1R3G LRRC20 UGP2 SLC39A14 PDHB SEC31B CNOT3 AKT2 ATXN1 THBS1 ERBIN TMBIM1 MED25 CARD16 ANG IL1A SEC63 SLC29A1 IGF2R CCDC80 C2CD2 FBXO2 DYNLL1 ZNF3 PEX6 DLG4 ZNF107 GEM HNRNPAB ZNF281 SLC25A4 PLXND1 NSMCE1 ADAMTS14 SCRIB CAPZB TNFAIP3 COMMD7 INHBA TPRN SCYL2 MIGA2 KHDRBS1 PSD3 ANKRD27 B3GAT3 ATP8B1 NUP160 CKB ACSL3 IRF7 RPUSD1 RARA UBAP2 EPHB4 OSBPL7 RPLP2 VPS35 ATP6V0E1 ZDHHC21 TADA2B RNPEP FRS2 CTDNEP1 KATNAL1 ENSA XPO6 TSC22D3 CTNS ORAI2 RBM47 XKR8 SLF2 CPEB2 ENTR1 PLEKHF1 ETS2 WNT16 ADD3 CLEC2B AIFM2 CCDC39 TPM3 ANKMY1 SLC71A1 SCNN1D YME1L1 ULK1 GGA1 ZNF483 CYREN REEP2 NINJ1 CCDC181 CACNA1C PPP2R5D SLC25A3 CAVIN1 CDAN1 EIF2B4 NFASC SDCBP EDC3 MT-ND4 MIPEP SPATC1L BZW1 KLC4 SEC16A TTC33 CELSR1 RRP1B S1PR2 MDC1 GNAL TMEM39A RALGDS OGFR AHNAK SART1 RAB15 NUCB2 LRRC42 RAB11FIP1 PPOX RABL2B TEAD3 SPARC SPSB2 FMNL3 ELOVL7 POLR2B NPY ZBTB45 PUM2 GPRC5A ARL6IP1 URI1 UGGT2 AMT PTCHD4 ANO10 HMGN2 MT1E ABAT POPDC1 ARRDC3 ERAP1 D2HGDH RPRD1A PCDH17 TET2 EBP HNRNPK PHAX SEC22C PRRC1 TAMALIN WIPI2 HERC2 OAS3 BST2 ZER1 STAT5A ATP6V1D TBXAS1 SDHC FAM120C PHYHD1 APP CRTC1 MUC1 CCSER2 YIPF2 JOSD2 PIEZO1 TBC1D23 CPA4 N4BP1 LYPLA1 C6orf136 TRIM46 DOK3 WNK1 ZNF148 SLC71A2 ROBO1 MINDY2 NECTIN2 PRRC2C FN1 CERK BCL9L MMS19 CEP164 IKBIP ALCAM NRM FAN1 CCNYL1 SEC23IP ERI1 GLRX5 IRS2 HS3ST5 NACC1 RTL8A SLC35F6 ITGA3 SMTN ZNF446 SSR3 MELK STAU1 GAS1 AHNAK2 PABPN1 DLD NTN4 FNDC3B ZEB2 SLC6A9 ZNF646 USF2 HAX1 PLCG1 PLXNA2 ARL8B C1QTNF1 ACTN1 SPTLC2 CAB39 MYL12B DACT3 FBXO7 ASAP2 AKR7A2 VSIG10 PTPRJ OTUD1 ZFP41 AK5 ZNF785 AAAS CTTNBP2NL IFI6 PIAS1 PPHLN1 CHAMP1 EIF3E NIPAL3 EEF2K SLC25A23 UBL4A BNC1 SUMF1 PML KLHL36 MAST2 CCDC57 CMTR1 NFKB2 BTF3 KLHL29 OLFML1 PPDPF ZC3H12A ABCC3 RNF187 PPIF CCND2 NR1H3 CASZ1 SIVA1 YTHDC1 BRD3 ELMOD3 EIF2S2 METAP1 ASIC1 MTMR3 ZNF703 ZNF771 PPP4R2 RPAIN APLP2 RUSF1 BEST1 INKA1 C3 SRPX2 LRRC3 FLYWCH1 BMPR2 MYO1B RRM2 SNX3 STT3A RPAP1 ERRFI1 TLE4 SNX2 RDH10 PRPF40A POLR3G XPNPEP1 VGLL3 ZNF142 DZIP3 SCN1B GOLM2 SLC2A12 LHFPL6 NCAPH2 ATP5F1E DBNL UQCC2 RUNX3 C1orf52 IMPA2 WDR44 MT-ND4L CHORDC1 HACD2 IQSEC1 ACVR1B STK36 PSMG2 USP16 DNAJC16 ZNF655 POFUT1 NOC2L ZNF74 NCAPD2 MEIS1 DMPK TCEA2 PRPS1 TMED5 DCTN5 TNFSF9 SELENOM ABL2 FHIP2B FAM234B PDCD7 SSH1 BRD3OS HYLS1 SH3GLB1 RGL1 CDK7 MEA1 HDHD2 BTN2A1 PCIF1 YIPF1 PNRC2 PLXNB1 SNRNP48 RTP4 SYNJ2 NGLY1 CLP1 RPL35A FRS3 RAD23A COL5A1 SLK TARDBP STARD9 SMPD3 STAT2 PTGER4 RAB34 CBL KRTAP2-3 ATF4 RHEB HPS5 PRDX5 YWHAZ FAM20C POLE4 PLXNB3 MRTFA CADM1 B2M OCRL OSMR PRKDC SLC10A3 SAMD12 NUAK2 RBMS1 PRKD3 CADPS2 NEIL1 FAM241A MTCL2 NDUFA1 RAB10 ADGRA2 ARMCX1 SEL1L3 MIPOL1 DMAC1 PTGES FERRY3 PDGFRA ADPRM TMEM65 PLPP3 ZC3H15 ECH1 USP21 NAV2 SUCO UBTD2 TNPO3 CDK1 CD44 TRABD2A UBTF PSMD12 SCAMP1 UBXN7 RTL10 ZFYVE26 RC3H1 CPED1 XAF1 SRSF3 HNRNPC ASIC3 CMTM3 FSTL3 SLC8A1 G6PC3 MEF2C ITGB1 BAG1 B4GALT5 REV1 SMARCB1 FSTL1 CCM2 MRRF ANKRD11 TP53BP1 TMEM255B AGAP3 KIF3B PURB SHOC2 TMEM184A ZNF8 ZBTB40 BUB3 TFG MCM4 PPP1R37 LACC1 FAM193B PTGES3 AFAP1 NBPF3 CAPRIN2 ETV4 NOL4L NECAP2 GPR37 ARAP3 SLC43A2 ABCA1 BASP1 HERC1 PSMD11 STIL C19orf53 ACCS PAICS MUTYH NHERF1 AGT EML3 PPIB SNN ELOB SRSF8 AP3S2 KLC1 CYTH2 TGOLN2 FGFR4 SLC44A2 MAVS KCND1 HUWE1 PEX11B RELA KISS1 MLLT3 ALDH3B1 SEH1L GSTK1 CRY2 UBE2L3 SSH2 CMIP TOMM22 HDGFL2 SIX5 NELFB MR1 MAD1L1 ZFP62 ALPK1 UBE2Z SEMA5A KIRREL1 FBLN1 UNG COMMD6 HIPK3 ADSS2 TTC3 NUDT4 GALM SLC2A11 NPTN CAND1 ELOVL5 COL12A1 GJA1 ABCC5 NAP1L4 STT3B AXIN2 DLC1 ZMYM4 HELZ2 MAZ MMADHC FXYD5 GFPT1 PMVK DPP4 DDX52 NSMF LAMTOR4 HINT3 HPSE ABCC1 MRPS25 CPEB4 UBE2B FAP ANTXR2 NOMO1 SLC35B4 ZNF692 TDP2 SELENOI RUFY3 GDAP1 YPEL3 ARHGEF18 ZDHHC7 TNPO1 TMEM184B C6orf132 CTHRC1 VPS26B CTSL C12orf57 CSDC2 LGALS8 HSBP1 PACSIN3 LARP7 THRA ENTPD7 GCNT1 SLC37A3 INO80E NFKB1 DES MIF4GD AMDHD2 TNS1 GNG11 LPP STK4 NTPCR MBOAT1 DDX41 COQ10B SIN3B INTS3 CAPN10 ATP5ME DTX3L PYGO1 HYAL2 AGK IL15RA ARHGAP21 USP33 PRKAB2 TKT ZDHHC17 FAM120AOS SYTL3 MYL6 TPMT PPP1R18 NYNRIN SSC5D PSMD1 PTPRS HEBP2 NSD3 HDX POMGNT1 TBX3 FANCM RASL12 NFE2L2 SLC35B2 ZBTB10 USP1 LCMT1 SMARCD3 FAM20B ERGIC1 NKX3-1 ARFGAP3 SLC25A13 RGMB TPBG NDUFC2 HTRA1 SLC20A2 RPN2 POLR1F PPP1R10 LRIG3 SCHIP1 ATG2B HSPA2 GTPBP1 TXNDC15 RAPGEF2 ANGPTL4 DHRSX FBLN5 CAPZA2 TOX2 BATF3 OST4 RPL38 PRKCI ANXA2 RRP15 FAM124A ATXN10 YBX1 MAGEF1 SNAP23 MAMLD1 PGAP2 SLC12A6 ZNF467 LPAR1 FBXO5 CTDSP1 WDR11 MLPH KITLG GPR162 CUX1 ZFP36L1 CAP2 ZNF254 HEG1 C4A MAP4K5 PRICKLE1 REPIN1 TUBB4B MXD1 FAM8A1 SAP30BP ACVR2B SAMD11 GFM1 YEATS2 CGGBP1 GTF3C1 ARL4D SNAPC4 LRCH2 DCPH1 MED13 CHST7 CREBL2 STX1B SGMS1 TMCO1 SLC37A1 DUSP8 SLC38A10 GRK2 PPP6R2 APRT TCF7L2 ADAMTS2 GSAP STOM PSEN1 BLOC1S2 PKN1 SH3GL1 SLC7A2 CYB5D2 NLGN4X GK5 ACAD10 ACO1 LRP3 NCOA3 SMAD1 ZFC3H1 ADI1 CCNL1 CPT1C ANGPTL2 ZNF510 CAMLG SNAPIN PLEKHM1 ZNF267 RALGPS2 GPRC5B SRRM2 WDR25 SPRED1 SLC44A3 PPP1R14A ZNF688 CD99 CXCL5 MEFV SMS ZC3H6 SEMA4C PLAGL1 VPS37A ADAM10 PTPN12 ICE1 AMZ2 MAN2B2 SOAT1 ETV1 TMEM38B TPCN1 CMPK2 RNF144A MAP1S NR2F6 SYPL1 CENPQ EML4 GPT2 RSL24D1 MTFMT BCS1L PTPA TP53I13 TP53I3 UQCC5 OASL MAN2A1 ARPC2 LMO7 CASP4 HOOK2 MICOS13 ZFPM2 SYTL4 TMEM120B CNTN3 MANF BIN1 SUFU DICER1 NRDC FASN KCNF1 EEIG2 SCRN2 MAP2K7 DNAJB6 MT-ATP8 HERC4 ACTMAP SGSM2 PRPF3 RIMOC1 MORF4L2 ARHGAP5 NUP205 AP1G1 NAMPT ACP2 IRAK3 HMGA2 LRRFIP2 CAT FAM219B PTGR1 VEZT RAB8A NAXD CASKIN2 MAP3K7 RAB31 S100A4 TLN2 NAV1 INO80 RAB3IL1 CBARP AKIP1 GRWD1 NDRG1 PDIA6 NCKIPSD LAMP2 PAFAH2 MFHAS1 CWC22 RPS25 CTNNBIP1 NDUFB10 SIRT2 RAB13 MT2A TET3 ZNF775 ALPK2 WWP1 COL13A1 PEDS1 CACUL1 ZC3H7A ZFX TMEM45A RABEP2 SMARCA5 RBM6 CSPG4 FKBP2 ATP13A3 KAT2A CACNA2D1 PPP6C SCN3A SGCB P4HTM TRIM41 NFS1 FANCI NOTCH2 CAST BBX FRMPD3 IGFBP5 UBE2M COX6B1 TRAF3IP2 CARD6 MANEA AJUBA MAF1 BANK1 TTLL3 MST1R DNAJC1 B3GNT9 KCNK6 ARHGAP24 TRIM33 FIBP SH3D19 MMAA LMCD1 PPP2CB YARS1 DHX15 HSD17B12 TMEM217 CRTC3 RAP1GDS1 MBOAT2 NEURL4 PRKACB PM20D2 LAPTM4A WWC1 RTN4 KAT6A EGLN1 PRLR CLMP DENND1B SEZ6L2 PSMC3 CNTROB FZD1 TRAF7 KCTD14 PFKFB2 SERTAD4 POGK CDK8 PIK3AP1 IFT57 HBS1L LAMTOR5 CEP250 PCGF2 ANO4 HEMK1 PRCD CTSC SLC51B MBNL1 MOB1A KMT5C TNS3 HACD4 PCNX3 HIRA EGR2 HCFC1R1 SLC17A5 PANX1 COLEC10 PACS1 PCDH18 OSBPL2 MVB12B UBE2J1 TMBIM6 CEP350 POLD4 SMARCA4 FBH1 PIEZO2 COL4A5 CLINT1 CDCA2 ATXN7 FGFR1 VPS4B OSBPL5 CORO1C TMEM258 PHLDB2 TRIO MPHOSPH6 MED15 SMIM19 WSB2 TSPAN31 GNB1 ADAMTS6 ATG3 PDGFA USP47 CHPF2 HSCB ADAR LENG8 FZD7 ZNF585B AHRR SLC27A4 SLC7A14 DOK1 WTAP SYNGAP1 TSPAN10 DMAC2L TRIM28 SLC33A2 YY1 KHNYN ZBED11 TAB2 RUBCN POLR2I CWF19L2 THYN1 NOD1 USP22 KPNB1 LRRC45 SYVN1 SAMD4A SPATA20 MSC ANKRD33B CLN3 NOL3 BICRA ADAMTS5 USP35 SLC11A2 PCCA TMTC1 PTPRF PPP2R2A YWHAQ USP7 RBL2 SELENOF NT5C2 KIF23 SLC39A11 PLA2G6 RAD54L2 ACTB KAT6B ANKRD16 RHPN2 BBS7 DDB1 UROD EFEMP1 SDF2L1 ENDOG HIPK2 KPNA3 PCNX4 GADD45B HSD11B1L H1-2 PLEKHM2 USP14 ZNF232 CUL4A ARHGAP22 DLL1 MAX MORN4 RRM2B MRPS26 SERPINB8 PSMB8 USP48 RRM1 TRIM58 LAMA5 MXRA8 PRRX1 TRMT2B SPEG P4HA1 GSTA4 HOATZ TAPBP PRDM16 NFIC CDON BCL2L13 PARP11 SPECC1 RHOBTB3 PLA2G4C SFI1 KMT2D PIM2 SEC11A AKR1B1 PRRT3 NPC1L1 SLC20A1 ZFP37 ZBTB26 ITSN1 ANKZF1 QKI MCL1 DCAF12 TRIP4 PIGT CORO6 DELE1 ZFYVE21 GCSAM MTRR ELMO1 KBTBD8 ZNF512B LEPROT KPNA6 ZNF622 MZF1 RRN3 TMEM109 SEC22B FBXW11 GPANK1 MARK3 TRIM36 LY6E UBAC1 CSDE1 KLHL38 NRIP1 C1orf35 NLRC5 TARS2 FBXO39 PRKD1 SH2D4A PPARG TBC1D8 AASDHPPT OPN3 HDAC9 BMPER COX7C IFFO1 SIRAL1 ERGIC3 ADRB2 NREP INTS6 COL5A2 BID KIAA0232 MAPK7 STARD13 E2F5 FAH FYN PTPRN2 SATB1 MOB4 POLE3 SLC25A37 FRMD3 NUP58 RPS6KB1 BAMBI STXBP5 AP1M1 HSD17B7 TTC7B C3orf18 FAM13A SYAP1 H1-0 DGKA GPR20 MPP2 PCDHGB2 WASL PTMS TSC1 KLC2 PHETA2 HIF1A MYL6B PIGX TM9SF2 ZNF589 MUC16 ARVCF LIX1L PIDD1 COX11 SMARCD2 UBB ADAM33 ZFYVE28 TVP23B PLA2G15 CKS1B VEGFB MLLT11 CSNK2A2 IVNS1ABP ELF1 MTOR COX6C TANC1 IL12RB1 CDKN2B CIZ1 MRPL28 AFAP1L1 ITM2C POMP GPI F2R ZKSCAN1 NAV3 METAP2 TTPAL SAMD14 SLFN11 WDR6 FGF20 PSMA5 BCL10 KLHDC8B LAMC1 APBB1 FOXO3 TIGD5 MYL5 CNTNAP1 IRF2BPL KDSR OXLD1 RCOR2 MYO1E KARS1 TBX18 EHD2 NDUFS8 MPV17 ARMCX6 IKZF4 ACER2 DUSP16 XPR1 RAP1B NFKBIA SKA1 CLIC4 ZNF577 SUPV3L1 TBK1 STK3 COL16A1 BTN2A2 NLRX1 FOXN3 POLR3C TLE5 KCMF1 CRELD2 MDK HSPA4L MIER3 RFK PPP2CA NOP10 RPL8 EFNB2 PPP2R3B ECD NIPSNAP1 TMEM140 RHOBTB2 COX7A1 WDR54 IFI27L1 HSPD1 FDXR SPCS1 BRCA2 MED14 SRGAP1 CXCL1 RPS6 COX10 HOMER1 CCP110 NDST1 ADCY9 KPNA2 ADGRG6 ATP1B3 PHACTR2 TAF1B MYO5A HYCC1 ELMOD2 SFT2D1 RALB NPTXR COG8 KIFC2 FNDC10 TFAP4 PSMB2 PLPP6 SF3A1 PLEKHN1 SIDT2 RRAGC JMJD1C VRK1 ATG101 TCEA1 MAPRE3 GLMP DIP2A ALDH16A1 NT5DC2 RBM39 USP28 PLEKHO1 HLA-E H3-3B MICALL2 IGF2BP2 PNPLA6 TMEM170A AP4M1 RILPL2 P3H1 FBXL7 NCOA6 ISG20L2 LUC7L TTC8 CYTH1 CEBPD HSPBAP1 SLC50A1 HS3ST3B1 RPS18 BDKRB2 ZNF768 PALLD KLHL5 CHRM2 LRRC8C LIN7A NABP2 GRAMD1A SCAP DVL3 ATP5MG DNAJC2 CCDC50 ANP32A DNASE1 S100A13 AXL ZFAND6 ZNF580 ARL6IP5 RAB22A ZBTB33 SLFN5 LPCAT3 SPTSSA NCOA2 SYNPO2 SDK2 TMEM250 SWI5 RFLNB CYS1 CBLL1 CLSTN3 CHCHD4 TSPYL4 SNX27 IL6ST MRAS CFAP68 CAMK2G WASHC4 TJP1 TM4SF1 RPS29 RSAD1 MED11 SNX7 COP1 FAM171A1 AJM1 RNF181 SECTM1 HMGB3 FAM117B FZD5 HNRNPA3 UHMK1 STAM2 TRIM69 SLC24A1 ITPK1 ITGA11 CFAP36 UBE2E3 ZBTB25 TMEM107 NEIL2 ARHGAP12 TPRG1L ARSJ CCND1 TGM2 PIP5K1C TMEM25 MMD CAV1 ATF5 TUSC2 KLHDC10 IFT43 MT-CO3 SPRING1 MIER1 PCTP DDX3X CFAP20 TRAPPC12 SHC3 UTRN STAT3 ECPAS TONSL FGD4 TYMS MT-CYB APBB3 ISYNA1 ABCA5 P3H3 SERPINB6 TFRC BAHD1 AMOTL1 TPGS2 USF3 FLII CUEDC1 ZNF462 NXT2 LRP10 EGFR GUK1 ATXN7L1 TUFT1 SHANK2 ZNF76 OPA3 PRDX6 TRIM62 SLC39A8 ATF7 AGBL5 FSCN1 DPYSL3 RRAD ADAM17 CNEP1R1 DOCK9 WDR75 NQO1 STX18 DCHS1 SERTAD3 PATL1 MAP2K3 FAM32A CIP2A MYO10 PALM2AKAP2 DEPP1 MAPK8IP2 CARM1 LY6K ACAT1 STX12 TNFAIP1 TTLL12 EPHB2 LONP2 TXNRD1 TRIM3 LAMTOR3 STK39 TTL OS9 CAMTA2 FBXO42 ZDHHC12 PPT2 ARID5B MRPS21 POM121 IGF2 ZNF37A NHLRC2 ACAA2 ZNF766 SEC14L2 NNT PLEKHJ1 NDUFA3 ME3 TAOK2 ENO3 RNF130 CALR INCENP PDE4DIP HEBP1 SRA1 FBF1 CCNJ BLOC1S3 LMBR1L DENND2D NACA DNAJA1 DNAJC21 PIN4 NBDY DAP HIC2 LETM1 ZFTRAF1 MEPCE GMFB CD164 FNBP1 CALM2 STARD3NL FGF2 CYLD ENTPD5 NSDHL CDH24 ZNF318 SSR2 ANKIB1 TTLL6 ADCY7 MEIS3 CEP126 AIDA AKNA ZBED1 ZSWIM4 NDUFS2 FLT4 GPNMB KIAA1614 KDELR1 ATP6AP2 XRN1 THBS3 TRADD MOCOS ACAP3 ZNF517 PGAM1 MCOLN2 DDB2 RPL11 HCAR2 TXNRD2 ARHGAP35 SH3YL1 GTPBP2 FBXO17 DOT1L C1RL KLF6 PROSER1 HSP90AA1 SYNGR3 DTX3 ATN1 DCTN4 MAPKAPK2 POGLUT3 GLB1 MRPL35 ADCY6 EIF3M NPC1 PPP6R1 RTL8C DNPEP DNAJC18 APEH HMBOX1 NOTCH1 TRIB1 SHROOM1 UPF3A PROX1 ITGAE SNRPD2 RFX2 CSK WBP1 TOP1 BCL6 TMEM240 INO80C GREM2 PLA1A APOBEC3D KRT18 MORC3 GSK3B TINCR ISCU PI4KA COL6A3 L3MBTL1 RAI14 RPE NUMA1 PLEKHG4B ATP11C G3BP1 TRMT1 STS CD109 ITPRID2 ZDHHC8 SRM PSMF1 FKBP14 MOSMO ADNP2 ARHGEF9 AKIRIN1 OCEL1 SEPTIN11 HOMER3 FOXF1 MMP3 TRAK2 POMT2 RBMS2 YKT6 BLTP3A HOXC4 NLRP10 COXFA4L3 TSR2 GNG5 RNF214 HAS3 DRAM1 KCTD15 ALKBH7 TMEM134 PPP2R5B DDO NCEH1 ATP5F1A GSTP1 DBT PIP4K2B DOCK10 BNIP3L CCNB1 ARHGEF1 POLG SRSF2 TMEM87A SYNE2 ME1 FAM50A MAP3K5 EDA2R RASL11A CEP85 SBNO2 SERTAD1 LDHD ELMO2 GABARAPL1 TMED9 IPO13 ATP5MC2 ULK3 KPNA4 PSEN2 DDX21 BLVRA PCNT DKK3 FERMT2 EPS15 RPL27 POLR2L OSTF1 LONP1 HSDL2 ZNF48 RGS11 LATS2 RPS21 CCDC40 ANKRD13A CCNY ANKRD28 PTGIR TRAPPC1 PIP4P2 ENDOV NFE2 NICOL1 PSMA3 SNRNP200 FMNL1 TMEM106A CALCOCO2 ZNF721 MCRIP2 S100A10 TENT5C TMEM200B CCDC93 PSMA6 AMOTL2 WLS BROX CSTB LOXL3 DCLK2 TNFRSF1B NPRL3 SRSF6 RAB11FIP3 NCAPD3 FAM114A1 ZC3H7B P4HA2 FTL ZNF292 FGF13 LUZP1 RNF157 COPZ1 FKBP1B PABIR3 ABHD14B MYO19 KCNAB2 MPHOSPH8 ZNF18 KIAA1217 RFX7 PARP14 TGFBI NUCB1 URGCP SMPDL3A GGH TEAD1 RETREG2 DBF4B ARHGAP17 SELENOW BCAM ROMO1 ASNS SLC43A3 KRT10 ACADVL ACTN4 MIEF1 HADHB PHF11 WASF1 PYGO2 PUS7 PHLDB3 ARSG IPO9 CALHM5 MTA1 CRAT SRSF1 RB1 MAP7D1 OXR1 ZNF136 UVSSA RMDN1 TBC1D8B WDFY2 OSTC RARS2 TRIM25 UBQLN4 NENF LAMA3 MAPK12 TXNDC9 SHC4 NSUN2 ZNF343 PRR12 SLC27A6 ATP6V1F TIMM10B LARP4B KLHL9 EIF2AK1 CHD8 TIMM17A SLC2A10 ARHGAP1 HOOK3 APOL6 MYO18A DOCK6 TMEM216 CTDSP2 DUSP6 APBA1 SLC35A4 ETV6 FEZ1 TRIM65 PABPC1 GNS CCDC117 DHFR2 DIAPH2 BBS2 ASXL2 UBR5 BAK1 PACS2 R3HCC1 F3 RPL7A RNF7 TMED3 GPR135 MINDY1 FTO NPAT MAML2 CPQ MMP11 NUP153 MEGF8 ETFB TNIP1 KPTN ATAD1 DNMBP TTLL7 NEMP1 P2RX6 LIMS2 ARFGAP1 RNF167 AAK1 RAB3GAP1 IFNGR2 CAPN15 CASTOR2 MAN1A1 BTBD8 ZNF251 BTN3A3 NCAPG PRP4K PSAP DDOST CYB561A3 CSTPP1 CD55 CSNK1G1 ARID3A DNAJB2 ARPIN NT5DC3 ARF5 BRPF1 TRIM37 RGS10 GPC1 ANO8 EIF2S1 RCOR1 SOX11 BNIP3 SMARCA1 WBP11 PEA15 PDPR HAGHL C5orf22 CD276 TOR1B PTPN13 LPCAT4 ZNF71 AUTS2 PRPF19 CBX7 PREX1 UVRAG LSM14B PLEK2 THOC2 QTRT2 DEF8 NEDD1 PPP4R4 TMEM179B ZNF598 TAF12 MYPOP MRPL15 DENND5A MAPK8IP3 ZNF248 TRIP10 SEPTIN9 LIG4 RPS11 MAN1B1 UBAP1L PPP1R14B ATP6V0D2 ASAP1 GID8 PITX1 SEC13 STARD7 GPR173 XIAP NFIX SOX4 DVL2 PTPRQ GTPBP4 HERC6 CLDN23 STK16 IL7R MRFAP1 CAMK1 STMN1 KDELR3
